Gene lists read by software from the paper's tables and supplementary files (Rummagene). Names were converted to human gene symbols, whatever the organism studied; row order is not kept.

Genes (294): TMEM68 VOPP1 FANCG NFYC RRS1 NIPSNAP2 BRMS1L GOLT1B HECTD1 PLPBP PNO1 ETNK1 PYROXD1 TFDP2 RGP1 GOLGA7 RNMT MDM2 MRPL9 POP4 MEAF6 TESK1 EAPP UBE2R2 CDC37L1 RAP1B N4BP1 ACTR10 GMFB TMEM126A PLGRKT NUP107 CAND1 SRP54 PRMT5 NSD3 SRP72 CSNK2A2 CFL2 NAPB NOL9 UMPS PARK7 LRRC58 C2CD5 NOA1 ZMPSTE24 CLOCK UBXN2B RBFA NIF3L1 SNX6 CCDC91 VCPIP1 FASTKD2 TBP MRPS12 AIRIM PCMT1 CFAP20 FOXJ3 LPAR2 WRNIP1 ATR SEC61G MIPOL1 RPP25L MRPS17 ASTE1 PHF3 ETFRF1 DCTN3 CCDC90B STOML2 ZNF691 C1D MTFR1 R3HDM2 NDUFB9 RMP64 PNN DNALI1 DHX36 PACS2 AASDHPPT GPATCH1 B3GNT5 CDCA4 LETM2 SAXO6 HINT2 DTNBP1 NDUFS1 ERLIN2 PDCD10 MBIP INTS4 SCFD1 ASH2L CLTA TEDC1 NDUFA13 ZBTB5 FADD EGFR DLAT FAM177A1 PPP2R3C SS18 GALT NGDN PIGO TRAPPC6B MCCC1 CHD7 FBXO25 PPIE PRORP RAB21 SEC23A USP14 SF3A3 TIMMDC1 KPNA4 UTP23 G2E3 SIGMAR1 GZF1 GMPS TPCN2 VCP NOD2 SLC25A21 PLD1 CCT4 DYRK2 ARHGAP5 TMEM126B GEMIN2 RALGAPA1 EXOC1 TYW5 ZNF697 KAT6A CYCS UBAP2 PPFIBP1 ATP5MG KRAS SUMO1 RMC1 CLDND1 AP3M2 MRPL18 PSMB1 TWF1 PHC3 NSMCE2 CIAO2B SLC25A36 DCAF13 POLR2B PSMG2 ZNF319 TRIT1 ANKRD27 WDR12 GRHPR COMMD1 PRUNE1 CREB3 FNTA AP4S1 TXLNA DDX27 CMAS MRPS35 ZNF24 BRF2 CWC15 FXR1 DCTN2 USP47 C8orf76 AGPS UQCRFS1 YTHDF3 AK3 DCUN1D1 FBXO33 C1orf50 ATP1B3 WDR20 EXO5 STAU1 ERICH1 C8orf33 RAB3IP BMPR2 MED21 EID2 RTRAF BRF1 TM2D2 LANCL2 MTA1 GNL2 SIAH1 NXT1 DNAJC19 STRN3 SETDB1 ALS2 PPP4R2 SMIM19 MRPS22 COPB2 LONP2 RB1CC1 INTS13 FRS2 NUBPL CNOT2 COPS5 POLB YEATS4 HEATR5A MFN1 NUDT14 STK3 MRPL15 TBL1XR1 TBC1D15 CPSF6 CCT2 RSRC1 CNOT1 MAU2 SLC35E3 RIC1 ATP11B EED UBE2V2 ORC2 SNIP1 ARMC1 LEMD3 TMEM237 TSLIG3C KICS2 PRP4K UTP11 VDAC3 TBK1 TRMT10C TRAPPC8 ECH1 ZNF639 ZNF713 USB1 NDUFS5 RNF7 FAM117B PAF1 EIF4EBP1 PIK3R4 EIF3K PLPP6 RNF38 C2orf69 LSM1 SIAH2 UBE2M BAG4 TM7SF3 FOXA1 CST3 PSMD8 ABCC5 KLHL42 METTL1 TIMM50 FGFR1OP2 VPS72 FKBP3 ALG8 KBTBD2 BTBD6 IFT74 DDHD2 ZC3H15 PPFIA1 PAPOLG BAZ1A
Column: pone.0187246.s012.xlsx-S8A_All_NSCLC-Suppl_Table_8A_Meta_analysis_of_the_440_significant_highly_correlated_genes_copy_number_dependent_genes_from_the_total_NSCLC_cohort_n_190
Caption: with survival (FDR adj. p<0.05) in the meta-analysis of all NSCLC (Table A in **S8 Table**)  Meta-analysis of the impact of highly correlating genes on survival using independent NSCLC cohorts.(A) Meta-analysis of the 440 significant highly correlated genes (copy number dependent genes) from the total NSCLC cohort (n = 190). (B) Meta-analysis of the 383 significant highly correlated genes (copy number dependent genes) from the adenocarcinoma cases (n = 105). (C) Meta-analysis of the 626 significant highly correlated genes (copy number dependent genes) from the squamous cell cancer cases (n = 62).(XLSX)  Click here for additional data file

Genes (265): PAF1 PIP4P1 LPCAT2 CCDC90B TMEM126A PPP4R2 SETDB1 SSBP4 CSE1L MRPL9 RALGAPA1 NKAPD1 AP5M1 CFL2 KAT6A TMEM126B FNTA YTHDF3 SPIDR UBXN2B GZF1 TMEM218 DYRK1A DYRK2 RESF1 SLC35E3 TDRKH ELOC TADA1 ATP6V1H NAP1L1 VDAC3 ANKRD27 CDK4 KLHL42 OSGEP PHF3 SPOPL CCHCR1 USP2 IPO8 BPNT2 MAU2 SHQ1 TM7SF3 PTS PI4KB EGFR RAP1B YARS2 MRPS35 SLC25A21 PPFIBP1 LEMD3 MRPS28 YWHAB PSMB1 OSBPL1A DLAT TMEM68 C19orf12 SS18L1 ZNF644 SEC61G PTHLH TJAP1 NAPB MRPL13 TCEA1 VCPIP1 STK3 DCAF13 GOLT1B EAPP GPANK1 SRP54 LRRC47 XPOT CIAO2B ZNF202 PAX9 BAZ1A DPM1 CCT6A NFIB BMAL2 FAM91A1 CMAS ARFGEF2 PPP2R3C TBC1D30 RB1CC1 DENND5B CWC15 TBK1 MON2 RRS1 R3HDM2 RMC1 NFRKB ATP5MG HEATR5A HECTD1 RAB6A KICS2 FBXO33 COX6C NDUFB9 RNF139 UQCRB C8orf76 CAND1 C2CD5 METTL17 PRKDC RNF26 RNF214 APEX1 ACTR10 FOXA1 SLU7 RTRAF AARS2 ZNF713 POGK RAB2A CCT2 ARMC1 YEATS4 IMPA1 SCFD1 GNS RYBP PARK7 AASDHPPT STRN3 CHEK1 BRMS1L TPD52 TRAPPC6B NUP107 PUS3 UTP23 G2E3 ZBTB48 LANCL2 INTS4 CWF19L2 FAM177A1 MIPOL1 HIKESHI IFT46 LAPTM4B SAXO6 MRPS22 ERICH1 FGFR1OP2 DCTN2 AP3M2 UBE2V2 SNX6 NPAT TRAPPC8 CES2 CCDC59 TWF1 RUFY1 CHD7 GEMIN2 NUBPL SEC23A TIMM8B FKBP3 CNOT2 SLC25A36 CDC5L STAU1 UQCRFS1 TBC1D15 RDX NOL9 PNN TATDN1 SPMIP4 CEBPD TMX1 KRAS ETNK1 ARNT MAPK1IP1L WRAP73 VIRMA GALNT10 PUF60 CPSF6 ZC3H15 INTS13 MTMR2 MRPL15 TERF1 RNMT SS18 MBIP ENY2 SLC36A4 ABCF1 RXYLT1 RAB21 NDUFA13 NXT1 VPS72 PPFIA1 ANKRD49 HACD2 PSPH POP4 PPHLN1 GMFB BICD1 STK38L MDM2 PSMA3 BUD13 COPS5 GXYLT1 FRS2 LYPLA1 MED21 PARP2 POLR2K MTFR1 PFDN4 GOLGA7 TAF2 CCDC91 RECQL EMSY TDRP MTERF3 COPB2 TRIT1 PYROXD1 YTHDF1 LRR1 DDX27 PRORP TBP ALKBH5 FBXO25 CST3 VOPP1 HYLS1 METTL1 MRPS17 PIK3CB USP15 ALG10 ERGIC2 METTL3 ALG8 ARL5A CABLES1 SOCS4 MED17 SINHCAF
Column: pone.0187246.s012.xlsx-S8B_Adenocaracinoma-Suppl_Table_8B_Meta_analysis_of_the_383_significant_highly_correlated_genes_copy_number_dependent_genes_from_the_adenocarcinoma_cases_n_105

Genes (559): SMAD4 ELK4 ALDH2 PAX3 WWTR1 COX6C HSP90AA1 MLH1 TRAF7 MET TERT XPA HOOK3 CCNB1IP1 PAX5 CD79A MED12 BRCA1 PICALM ELF4 CBFB FAM131B CIC ACSL3 IL6ST PRF1 IGH GNAS SMARCA4 GMPS EML4 ETV6 ERCC4 IKBKB KLF6 FNBP1 MLLT3 RHOA KRAS GATA3 RUNX1T1 SPOP TFRC RSPO3 NCOA2 CNBP SDHC COL2A1 FOXO3 RPL5 FHIT PRDM16 CYLD LRIG3 JAK3 WAS SOX2 BLM LSM14A KDSR TRA ELL CALR NR4A3 TRIM33 CDK4 HNRNPA2B1 HSP90AB1 GNA11 ACVR1 RAC1 RARA BCL11B CDH1 MITF BCL6 CUX1 FLT4 ALK SETBP1 NFKBIE CREB3L1 BRCA2 TCL1A PMS2 HEY1 IRF4 SBDS GOPC STAT3 MYH9 RAP1GDS1 PRKAR1A APC NRG1 ABI1 GNAQ PWWP2A SDHAF2 NCOR1 HOXA11 NKX2-1 ARID2 RBM15 CHCHD7 KAT6A POU5F1 KTN1 MLLT10 RPN1 ZNF384 MYB ERBB3 NOTCH1 RNF43 FANCA NSD1 SRSF2 NCKIPSD SH3GL1 ITK KDM5C EBF1 FOXO4 LMNA CBLB STAG2 NFE2L2 TAL2 NIN MECOM TRD MUC1 GPHN KLF4 MYCN IDH1 FLCN SSX4 PHOX2B CNTRL SMO IKZF1 CREBBP KLK2 PCM1 MN1 LCP1 ARID1A SH2B3 EZR BCL7A ETV4 ASPSCR1 FANCD2 SLC45A3 TAL1 KNL1 POLE FANCF TPM3 SETD2 HLA-A BTG1 AKAP9 CBLC FANCE H3C2 WDCP CDKN1B MLF1 COL1A1 RANBP17 OMD KMT2C ESR1 MTCP1 MAX ZMYM2 PAFAH1B2 ATF1 CREB1 XPO1 ARHGAP26 CRLF2 CDX2 CCND1 RB1 MAML2 GATA1 HOXA13 EXT1 SS18L1 CAMTA1 SNX29 GATA2 LASP1 MLLT1 AKT1 RHOH CNOT3 NACA TRIM27 PBRM1 OLIG2 ARHGEF12 JUN NFIB TCF7L2 CDKN2A CARS1 IL7R CACNA1D STAT5B FSTL3 NSD3 EPS15 H3-3B PPP2R1A KAT6B NSD2 SFPQ IDH2 TCF12 LHFPL6 FCGR2B SDC4 THRAP3 NF2 TCF3 NOTCH2 CD79B ATP1A1 RPL10 RALGDS AXIN1 MRTFA PLCG1 SDHD JAZF1 MAP2K1 MEN1 ETNK1 CLTC RPL22 MNX1 ERCC5 PDGFRB ATP2B3 FBXO11 U2AF1 FGFR1 TSHR PRDM1 RAF1 PTCH1 ERC1 RSPO2 FBXW7 SMARCB1 CRTC1 MYD88 BCL2 PMS1 HNF1A CCND2 ATR IGL NUMA1 AKT2 BRD4 JAK2 TNFAIP3 FIP1L1 LIFR VTI1A LMO1 FGFR3 MAF CIITA SSX1 UBR5 AFF3 TTL DNMT3A MAP3K1 BCL3 NFKB2 PDGFB BCR RUNX1 REL MYC NUP98 CDH11 PIM1 MSN LMO2 FOXA1 TCEA1 PER1 POU2AF1 LCK TENT5C CASP8 BAP1 JAK1 MALT1 RANBP2 NDRG1 CTNNB1 DCTN1 BRIP1 MAP2K4 EP300 TRB EZH2 ACSL6 FEV TAF15 EXT2 PTPN11 ROS1 SF3B1 HOXC11 TET2 TFEB AFF1 NTRK1 LPP ERG NONO PAX7 CSF3R MYO5A KIT CDK12 CHIC2 ACKR3 TFPT CARD11 FCRL4 GPC3 SPECC1 CDC73 BRAF ZNF331 NT5C2 ZBTB16 WRN BCL9 ERBB2 ETV5 TSC1 CLP1 KDR SLC34A2 BUB1B STIL SYK BCL10 PML ARID1B SPEN WT1 NUP214 PTPRC HRAS NFATC2 ABL1 SRSF3 CCDC6 ERCC3 FGFR2 TRRAP CEP89 RECQL4 FOXP1 BIRC3 ZRSR2 PDCD1LG2 SHTN1 PPFIBP1 HOXD11 AFF4 TRIM24 FH TMPRSS2 PDE4DIP MAFB EIF4A2 BCL11A NCOA1 ATIC PALB2 AFDN GAS7 CHEK2 AXIN2 DEK RAD51B DICER1 BCOR MYH11 XPC STAT6 HOXA9 GOLGA5 MAP2K2 ELN TPR SOCS1 HLF HOXC13 HERPUD1 FANCG FLI1 FOXO1 MUTYH AMER1 BMPR1A KIAA1549 PTPRK MLLT6 FLT3 TSC2 SET RABEP1 CBL TNFRSF14 NRAS CDKN2C CREB3L2 KCNJ5 H3-3A PDGFRA SMARCD1 NCOA4 MPL H4C9 SMARCE1 HMGA1 NTRK3 CHN1 VHL LYL1 RMI2 NUTM1 MLLT11 PIK3CA ATRX SUFU SND1 PPP6C CLTCL1 CLIP1 USP6 CD74 KMT2D ZNF521 DNM2 CD274 FGFR4 EGFR SS18 YWHAE GRIN2A PRCC SSX2 DDX5 PBX1 TET1 MSI2 MSH2 CCND3 DDX10 KDM6A PAX8 DDIT3 ZCCHC8 CCNE1 CEP43 DDB2 RNF213 MAP3K13 ABL2 HIP1 NBN TBX3 STK11 ERCC2 PSIP1 TFG ETV1 KIF5B POT1 RAD21 FUBP1 ARNT FAS MSH6 NUTM2A CANT1 WIF1 MDM4 CEBPA KMT2A CRTC3 MYCL TOP1 TBL1XR1 PPARG DDX6 TP53 CDK6 IL2 FUS CBFA2T3 DAXX PTEN ECT2L PTPRB PIERCE2 TNFRSF17 SUZ12 ATM BRD3 P2RY8 NAB2 HOXD13 RET PRRX1 KDM5A SDHB ASXL1 NF1 SRGAP3 TLX1 TFE3 PLAG1 PCSK7 PATZ1 EIF3E TLX3 MYOD1 FANCC HMGA2 PIK3R1 STRN PHF6 NPM1 NUTM2B IGK TPM4 FOXL2 TRIP11 MDM2 IL21R EWSR1
Column: pone.0187246.s010.xlsx-S6A_Table-Suppl_Table_6A_Genes_were_selected_based_on_Cancer_Gene_Census_Futreal_et_al_2004
Caption: and gene expression, the ECCC of 533 ‘cancer genes’ (1728 probesets; Table A in **S6 Table**)  Selection of cancer related genes.(A) Genes were selected based on Cancer Gene Census (Futreal et al., 2004). (B) Genes were selected based on described gene copy number gain in previous studies.(XLSX)  Click here for additional data file

Genes (45): CCND1 MCL1 ALK GNAS AXL SMARCA4 AKAP9 RET FGFR3 ZNF217 CTNNB1 NKX2-1 KRAS ALPK3 SOX2 MET CDK4 ERBB4 KDR NFE2L2 ERBB2 TP63 INHBA FGFR1 PAK3 CCND3 PIK3CA EPHA3 MYCN NACA EGFR MYCL FHIT TERT CDK3 BCL2L1 MYC RB1 CCNE1 LRP1B KNL1 CCND2 MDM2 PDGFRA EPHA5
Column: pone.0187246.s010.xlsx-S6B_Table_6-Suppl_Table_6B_Genes_were_selected_based_on_described_gene_copy_number_gain_in_previous_studies

Paper: PMC5675410
